Gene lists read by software from the paper's tables and supplementary files (Rummagene). Names were converted to human gene symbols, whatever the organism studied; row order is not kept.

Genes (63): KRAS, ZP1, GAL3ST2, GPX3, MOGS, ZP3, ATP5PF, BMPER, IGLL1, S100A11, LAMP1, LYZ, TGOLN2, RAB5C, HSPD1, ANXA1, S100A6, GOLM1, CA4, CCDC126, DNAJC25, ZNHIT6, CALM2, MSMB, VEGFC, ATP5PD, XYLT1, KRT14, KRT5, APOB, CHST6, SELENOF, KRT10, ABI3BP, LOXL2, EMILIN1, CTSD, GALC, APOD, TRPA1, TTR, ALB, COX7A2L, VTN, GDF15, VDAC2, RPS3, APOA1, SERPINF2, TLL2, TUFM, CTBS, PGAM1, KRT40, SOSTDC1, FLNB, A2ML1, DYNLRB1, SEMA3B, CTSZ, SIL1, APOH, SLC25A6
Column: mmc2.xlsx-DEPs-Gene_Name

Paper: PMC11732457
